Gene lists read by software from the paper's tables and supplementary files (Rummagene). Names were converted to human gene symbols, whatever the organism studied; row order is not kept.

Genes (120): PCBP4, CD59, LEPROTL1, HARS2, ZBTB4, MRPS14, KCTD12, SSNA1, COL17A1, GRB2, CDKN2B, PBDC1, TXNDC12, SULF2, GJA1, SYVN1, GM2A, IPO11, GSTM1, FAM193A, TOM1L2, SPEN, ATP1B3, JARID2, CCNY, RBL2, CCL2, RHD, OSBPL3, MED13L, SLC35E2B, UBE3B, GIMAP6, MINK1, DIP2C, DNAJA4, RPS3A, ELOVL5, AP4B1, SMIM3, DDOST, TSFM, HPGD, PTPRA, TMEM147, FGFR3, QDPR, MOV10L1, MBD6, DERPC, SLCO2A1, MCFD2, SMAD2, VDR, DCAF8, PANK3, HES2, TXN, TTC4, ITGB5, UQCRFS1, ASPSCR1, RBM22, CHMP4C, MCC, LXN, SPNS1, NUDT16L1, DLGAP4, RNF13, ARHGEF26, TMED10, CENPB, PAIP2, TNS1, ESAM, DUSP3, DZIP3, VPS36, CUL1, PTEN, RAB35, GJB2, NPC1, TIMM23, PDCD4, MAST4, ELL2, AQP1, AKAP9, GNG10, SYNGAP1, DUSP16, ANKRD17, IMP3, FCSK, PTGER4, PAPLN, FERMT1, POGLUT1, ARHGAP26, STEAP1, TMEM237, SLC27A1, ACTR1A, LYPLA1, EIF3I, CYP27A1, DPH5, ZFP36L2, SRSF7, ACER3, SURF6, C19orf12, FEM1A, JAML, PDXK, DAXX, CCND1, PRRC2A
Column: 1471-2164-8-142-S2.doc-0-Symbol
Caption: Additional file 1 while 315 tags were decreased in CIN III (see Additional file **2**)  Additional File 2Supplemental Table 2. Decreased expression in CIN III (≥15 tpm and ≥2 fold change)  Click here for file

Genes (99): RPLP0, RPL37, TXNDC17, B2M, TMSB4X, KRT5, RPL10, RPL30, ANXA2, SMAD2, CD24, S100A10, PLCB4, RPL11, KRT6A, RPL35, RPL27A, KRT13, ACTB, TAGLN2, ACTG1, RPS20, RPS14, PPIA, RPL13A, RPS27A, RPL4, CFL1, RPL37A, COX4I1, LY6D, S100A2, PTMA, TSPAN9, RPL7, CEACAM7, TSPO, VPS13B, ITM2B, RPS23, EIF1, RPS18, EEF1G, KRT15, RPS25, ATP5MC3, RPL21, EEF1A1, GJA1, RPL10A, TPT1, TUBA1B, YWHAZ, STX3, RPS8, S100A9, FTH1, GLUL, SERPINB3, S100A8, RPLP2, RPS3A, RPLP1, RPL28, CD74, PERP, RPL29, CTSD, CSTB, VAMP8, RPS19, CCNB1IP1, RPL12, RPL31, SFN, MYL6, RPS9, TPI1, ANXA1, S100A7, RPS11, RPL3, RPS26, AQP3, LGALS7, SPRR3, RPS28, RPL41, RPL32, RPS4X, RPSA, EEF1B2, SPINK5, GAPDH, RPS29, UQCRH, RPL36, RPS12, RPL23
Column: 1471-2164-8-142.nxml--Gene_Symbol
Caption: (> 500 TPM), were disrupted in CIN III. Comparison of expression levels in N1, N**2**  Highly expressed genes with altered expression in CIN IIIGene SymbolAQP3RPL37GJA1LGALS7ANXA2

Genes (5): ANXA2, GJA1, AQP3, RPL37, LGALS7
Column: 1471-2164-8-142.nxml--Unnamed_9
Caption: (> 500 TPM), were disrupted in CIN III. Comparison of expression levels in N1, N**2**  Highly expressed genes with altered expression in CIN IIIGene SymbolAQP3RPL37GJA1LGALS7ANXA2

Paper: PMC1899502
